Paper: PMC2995072
Gene lists read by software from the paper's tables and supplementary files (Rummagene). Names were converted to human gene symbols, whatever the organism studied; row order is not kept.

Column: gkq653.nxml--Protein_name
Caption: corresponding to each NoLS considered (see Supplementary File 3 for their nucleotide sequences and **Table 4**)  Sequences of NoLSs chosen for experimental validationRBBP6RNF213C1orf35DDX10SF3B2RBM34CEBPZSMARCA2AP3D1SRP72
Genes (10): C1orf35 SRP72 RNF213 SMARCA2 AP3D1 DDX10 RBBP6 SF3B2 RBM34 CEBPZ
